Paper: PMC13801253
Source: Rummagene, which extracts columns of genes from supplementary tables. Genes are given as human symbols even where the study used another organism, and not in the table's order.

Column: v1.xml-Table_2-Gene
Genes (7): IL10, IL6, TLR2, TNF, TLR4, IL4, GAPDH
